Paper: PMC12467630
Gene lists read by software from the paper's tables and supplementary files (Rummagene). Names were converted to human gene symbols, whatever the organism studied; row order is not kept.

Column: biomedicines-13-02308.nxml-Table_1-Cytokine
Genes (6): IL4, IL6, IL10, IL2, IL13, IL17A
